Paper: PMC11336437
Source: Rummagene, which extracts columns of genes from supplementary tables. Genes are given as human symbols even where the study used another organism, and not in the table's order.

Column: main.nxml-Table_2-Genotype_code
Genes (6): BAG6, C6orf47, CLIC1, GPANK1, MSH5, PRB3

Column: main.nxml-Table_6-Genotypes
Genes (8): BAG6, C6orf47, CLIC1, GPANK1, MSH5, PPT2, PRB3, WHR1
